Source: Rummagene, which extracts columns of genes from supplementary tables. Genes are given as human symbols even where the study used another organism, and not in the table's order.

Genes (99): AAK1, ADAMTSL3, ADCY2, ASTN2, BCL11A, CACNA2D3, CCSER1, CDH13, CDH9, CHL1, CHRM3, CNTN5, CNTNAP2, CTNNA2, CTNND2, CYTH3, DLGAP1, DPP6, ELAVL2, FARP1, FGF14, FRMD3, FRMD5, GAD1, GAD2, GAS7, GRIA1, GRID2, GRIK1, GRIK2, GRIK3, GRIN3A, GRIP1, GRM1, GRM5, ITGA9, KCNC2, KCNIP1, KIAA1217, KIF26B, KLHL5, LHX6, MAGI2, MARCHF4, MPPED1, MYO16, NAV2, NELL1, NETO1, NETO2, NRXN3, NTRK2, NXPH1, OXR1, PACRG, PAM, PCLO, PDE1C, PDE7B, PDZRN3, PIEZO2, PIP5K1B, PITPNC1, PLCB1, PLCH1, POLR3G, PTCHD4, PTPRM, RALYL, RASGRF2, RBMS1, RBMS3, RELN, ROBO1, RSPO2, RUNX1T1, SATB1, SLC44A5, SLC4A10, SLC8A3, SORBS1, SOX6, SPATS2L, SPOCK3, STARD13, STXBP6, SYNPR, TCF4, TENM1, TENM2, TENM3, TMTC1, TMTC2, TRDN, TRHDE, TSHZ3, XKR4, ZNF385B, ZNF385D
Column: 41421_2022_506_MOESM3_ESM.xlsx-Macaque_signature_genes-Unnamed_32
Caption: cell types in the human, macaque, and mouse amygdala, respectively (Fig. 1e–g; Supplementary Fig. **S2**)  Supplementary Table S2

Genes (97): ADCY2, ANK1, ANKS1B, APBA1, ASTN2, ATP1A3, ATP2B2, ATP8A2, BCL11B, CA10, CACNA2D2, CARMIL1, CCDC85A, CDH13, CDH23, CDH4, CDH8, CHST8, CKLF, CNTNAP5, CPLX1, CUX2, DLGAP1, DNAH9, DSCAM, DSCAML1, DYSF, EEF1AKMT4-ECE2, ESRRG, EYA2, EYA4, FRMD4A, FRMPD4, FSTL5, GALNT7, GALNTL6, GLI3, GPC5, GRIA1, GRK5, GRM5, GTF2IRD1, HDAC9, HS6ST3, IGSF21, KCNH8, KIF26B, L3MBTL4, LRP1B, MACROD2, MAMDC2, MAN1A1, MDGA1, MEIS1, MN1, NELL1, NELL2, NLGN4X, NOS1, NTNG2, PAPPA2, PBX3, PEX5L, PLD5, PLEKHA5, PLXNA4, PREX2, PTPRN2, RBMS1, RBMS3, RGS6, ROR2, SHISA6, SLC17A6, SLC35F1, SLC44A5, SORCS1, SPOCK1, SRRM4, ST3GAL1, ST6GAL2, ST6GALNAC5, STK32B, TBL1X, TCERG1L, TENM4, TMEM132B, TMEM132C, TMTC4, TNKS, TNRC6A, TSHZ1, UNC13C, UNC5D, VSNL1, WLS, ZNF385B
Column: 41421_2022_506_MOESM3_ESM.xlsx-Macaque_signature_genes-Unnamed_33
Caption: cell types in the human, macaque, and mouse amygdala, respectively (Fig. 1e–g; Supplementary Fig. **S2**)  Supplementary Table S2

Genes (97): ABCB1, ABCG2, ABLIM1, ADGRL4, APBB2, ARHGAP29, ARHGAP31, ARHGEF12, ATP10A, ATP1A2, BMPR2, CALD1, CD82, CDC14A, CGNL1, CLIC4, COBLL1, COLEC12, DACH1, DLC1, DOCK1, DOCK6, EBF1, EMCN, ENG, EPAS1, EPS8, ERG, FBXL7, FGD6, FLI1, FLT1, FMNL3, FN1, FOXN3, GPC5, GRM3, HMCN1, IGF1R, IGFBP7, ITGA1, ITIH5, ITPR2, LAMA2, LAMA4, LDLRAD3, LEF1, LHFPL6, MAML2, MSI2, MTUS1, MYO10, MYO1B, MYOF, NEBL, NFIA, NID1, NXN, PARD3, PARD3B, PDGFRB, PHLPP1, PLCB4, PREX2, PRKCH, PRKG1, PTPRG, PTPRM, QKI, RBMS3, RBPMS, RCSD1, SLC12A2, SLC1A3, SLC39A10, SLC6A12, SLC7A1, SLC7A5, SLCO1A2, SNTB1, SOX5, SP100, SPARCL1, SPTBN1, ST3GAL1, SYNE2, TACC1, TBC1D4, TCF7L1, TMEM132C, TMTC2, TNS1, TSPAN5, UACA, UTRN, ZBTB20, ZEB1
Column: 41421_2022_506_MOESM3_ESM.xlsx-Macaque_signature_genes-Unnamed_34
Caption: cell types in the human, macaque, and mouse amygdala, respectively (Fig. 1e–g; Supplementary Fig. **S2**)  Supplementary Table S2

Genes (99): ADGRD1, AFF3, AK5, AOPEP, APBA2, ARHGAP6, ARPP21, ATP2B4, BEND5, C1QL3, CACNA1E, CACNA1G, CACNA2D1, CALN1, CAMK2D, CDH7, CELF2, CELF4, CHST8, CLMP, COL25A1, COL4A1, COL4A2, CSMD1, CSMD2, DGKG, DOK6, DPP10, ETV1, FAM135B, FAT3, FOCAD, FRMD4A, GALNT16, GDA, GMDS, GRIA1, GRIA2, GRIA3, GRIK3, GRIN2B, HRH1, HTR2C, IGSF21, IQGAP2, KALRN, KCND3, KCNJ6, KCNMA1, KCNN3, KIAA1671, LRFN2, MATN2, NALF1, NEGR1, NELL1, NLGN1, NPTX1, NRG1, NRG3, NTM, OPCML, PAK3, PALMD, PAM, PCNX2, PCSK2, PEX5L, PGBD5, PHACTR1, PLXNA4, POLR3F, PPM1E, PRKAG2, PRSS55, PTK2B, RBFOX1, RIT2, ROBO1, RSU1, SCML4, SEZ6L, SH3GL2, SLC24A3, SLC8A1, SLIT2, SLIT3, SNAP25, SNTG2, SPOCK1, ST3GAL1, SUSD4, SV2B, SYT1, TMTC1, UNC5C, VWC2L, WSCD2, ZNF831
Column: 41421_2022_506_MOESM3_ESM.xlsx-Macaque_signature_genes-Unnamed_35
Caption: cell types in the human, macaque, and mouse amygdala, respectively (Fig. 1e–g; Supplementary Fig. **S2**)  Supplementary Table S2

Genes (101): ADAMTS6, ADRA1A, AFF2, ALK, ANKRD55, BCL11A, CACNA2D3, CALD1, CCSER1, CNTNAP4, COL24A1, CRACD, CUX1, DACH1, DACH2, DGKG, DMD, DNM3, EEF1AKMT4-ECE2, EFNA5, ENTREP2, EPB41L3, EPHA3, FARP1, FSTL5, GALNT10, GALNT14, GPC6, GRIA4, GRIN2A, GRK5, HDAC4, HTR1E, IGSF21, IQSEC1, KCNB2, KCTD8, KIAA1217, KLF12, LARGE1, LGI1, LHX6, LRFN5, LRP8, MAPK10, MARCHF4, MDGA2, MIEN1, MPPED2, MTSS1, MYRIP, N4BP2L1, NDST4, NEGR1, NELL1, NHS, NOS1, NPY, NRXN1, NRXN3, NTN1, NXPH1, NXPH2, PAK3, PAM, PCDH15, PCDH7, PDE1A, PDE4D, PEG3, PIP5K1B, PLCB4, PLD5, POU6F2, PTPRM, PTPRT, RBMS1, RBMS3, RIT2, RPS6KA2, RUNX1T1, SETBP1, SLC24A3, SND1, SOX6, SPOCK1, SST, SYNPR, TACR1, TENM1, TENM3, TMCC3, TMEM132D, TNRC6A, TOX, TOX3, TRPC7, UNC5D, VAT1L, XYLT1, ZNF385D
Column: 41421_2022_506_MOESM3_ESM.xlsx-Macaque_signature_genes-Unnamed_36
Caption: cell types in the human, macaque, and mouse amygdala, respectively (Fig. 1e–g; Supplementary Fig. **S2**)  Supplementary Table S2

Genes (97): ADGRL3, AFF2, AFF3, ANK2, ARB2A, ARHGAP18, ARPP21, ASXL3, AUTS2, BCL2, CACNA1E, CACNA2D1, CCSER1, CDH13, CDKAL1, CELF2, CHL1, CHN2, CLMP, CLSTN2, CTNNA2, DCC, DCX, DPYD, DPYSL3, DRC8, EPHA3, EPHB1, FAT3, FAT4, FGF12, FGF13, FIGN, FNBP1L, FRMD4B, GABRG3, GRIA1, GRIA2, GRIP2, IGF1R, KCND2, KLF12, LRRC7, MAP2, MAST2, MEIS2, MN1, MYT1L, NCKAP5, NEDD4L, NELL1, NELL2, NINL, NKAIN1, NKAIN2, NR2F1, NRG1, NRP2, NRXN1, NTM, NXPH2, PBX1, PCDH7, PCDH9, PCDHAC2, PGAP1, PIK3R1, PPFIA2, PTPRG, PTPRO, PTPRZ1, RALYL, RBFOX1, RFX3, RIMS2, RIT2, ROBO1, SEMA3C, SGK1, SH3RF3, SLC22A23, SLC44A5, SLC8A1, SORBS2, SORCS1, ST6GAL2, TAFA1, TCF4, TRIO, TTC28, UNC13C, VCAN, WDR86, XPR1, ZBTB20, ZHX2, ZNF608
Column: 41421_2022_506_MOESM3_ESM.xlsx-Macaque_signature_genes-Unnamed_37
Caption: cell types in the human, macaque, and mouse amygdala, respectively (Fig. 1e–g; Supplementary Fig. **S2**)  Supplementary Table S2

Genes (98): ABLIM1, ADD3, ADGRV1, ALDH1A1, ANGPT1, AQP4, ARHGEF4, ASB3, BCAN, BMPR1B, CDHR3, CHL1, CLU, CNTN1, COL5A1, CPE, CTNNA2, CTNND2, DAAM2, DCLK1, DCLK2, DPP10, DST, DTNA, EFEMP1, ETNPPL, FAM199X, FARP1, FBXL7, FGFR1, FMN2, FNBP1, FUT9, FYN, GABRB3, GFAP, GLI3, GLIS3, GPC5, GPM6A, GPM6B, GRAMD2B, ITGB4, ITPKB, KANK1, LIFR, LRIG1, LSAMP, MAML2, MMD2, MSI2, NAALADL2, NCKAP5, NFIA, NHSL1, NKAIN3, NPAS3, NRXN1, NTM, NTRK2, OPHN1, PAMR1, PARD3, PARD3B, PDZRN4, PITPNC1, PLCE1, PLPP3, POLR3E, PPP2R2B, PRDM16, PRKCA, PRKG1, PSMD12, PTGDS, QKI, RFX4, RGMA, SLC14A1, SLC1A2, SLC1A3, SLC25A18, SLC4A4, SNTB1, SORBS1, SPARCL1, TCF7L1, TNC, TNIK, TRPS1, TXNIP, WDR49, WWOX, ZBTB20, ZFP36L1, ZHX2, ZHX3, ZNRF3
Column: 41421_2022_506_MOESM3_ESM.xlsx-Macaque_signature_genes-Unnamed_38
Caption: cell types in the human, macaque, and mouse amygdala, respectively (Fig. 1e–g; Supplementary Fig. **S2**)  Supplementary Table S2

Genes (97): ADCYAP1R1, ADGRB3, AGMO, ALS2CL, AMOT, ANGPT1, ASPA, BEND4, BICD1, BMPR1B, CADM1, CARMIL1, CCDC88C, CDK14, CPE, CTBP1, CTNNA2, DGKB, EGF, ELOVL2, ENTPD2, FARP1, FGD4, FGFR3, FGFRL1, FREM2, FRMD3, GABRB2, GLI2, GLI3, GPC5, GPM6A, GPM6B, GRK5, GRM3, ID4, IGSF11, IMMP2L, ITPK1, KCNG2, KCNQ5, LFNG, LHFPL6, LIMS1, LRIG1, MAML2, MGLL, MRAS, MSI2, MTHFD1L, MYO3B, NCKAP5, NFIA, NHSL1, NKAIN3, NKAIN4, NPAS3, NRCAM, NTM, NTRK2, PARD3, PLEKHG1, PLPP3, PRDM16, PREX1, PREX2, PRKN, QKI, RBMS3, RFX4, RGS17, RGS6, RORA, RXFP1, SASH1, SLC13A3, SLC15A2, SLC1A2, SLC1A3, SLC39A12, SLC4A4, SLC6A1, SLC6A11, SNTB1, SORCS2, SOX5, SPIRE1, SPON1, ST6GALNAC3, TENM3, TFPI, TRPS1, UBE2E2, USP6NL, ZCCHC24, ZMIZ1, ZNRF3
Column: 41421_2022_506_MOESM3_ESM.xlsx-Chicken_signature_genes-Unnamed_1
Caption: cell types in the human, macaque, and mouse amygdala, respectively (Fig. 1e–g; Supplementary Fig. **S2**)  Supplementary Table S2

Genes (92): ABCG1, ACAP3, ADARB2, ADCY2, ADGRB1, ADGRL3, AGAP1, ANKRD11, BCAN, BRINP3, CDH13, CDH20, CHL1, CHST8, CNTFR, COBL, COLEC12, CSMD3, CTTNBP2, DENND5A, DMD, DNM3, DOCK1, DOCK10, DSCAM, DST, EGF, EPN2, EPS8, FCHSD2, GALNT3, GRIA4, GRID1, IL1RAPL1, ITGA9, ITPR2, KCND2, KCNG2, KCNQ5, KHDRBS3, KIF26B, LAMA4, LHFPL3, LRMDA, LRP1B, LRRC4C, LRRTM3, LSAMP, LUZP2, MACF1, MAML2, MAP3K5, MID1, MYT1, NAV3, NCAM2, NLGN1, NLGN4Y, NOVA1, NPAS3, NRXN1, NXPH1, OLIG2, PCDH15, PCDH17, PCDH7, PCDH9, PDGFRA, PID1, PTPRD, PTPRK, PTPRZ1, REPS2, SAT1, SGCZ, SLC35F1, SOX5, SOX6, SYNE2, TCF7L2, TNR, TRIO, TUB, UNC80, UST, VCAN, VSTM4, XYLT1, ZCCHC24, ZFPM2, ZNF488, ZNF521
Column: 41421_2022_506_MOESM3_ESM.xlsx-Chicken_signature_genes-Unnamed_2
Caption: cell types in the human, macaque, and mouse amygdala, respectively (Fig. 1e–g; Supplementary Fig. **S2**)  Supplementary Table S2

Genes (93): ABCA2, ACSS3, ANK2, ANK3, ARHGEF28, ARHGEF3, BCAS1, BCL2, BICD2, BRSK1, C2, CDH19, CMIP, CNP, CREB5, CTNNA3, CYTH3, DAAM2, DISC1, DLC1, DLG1, DLG5, DOCK1, DOCK10, DST, ELMO1, ENPP2, ERBB4, FGFR2, FMN1, FNBP1, FRY, GAB1, GRIK2, GRM3, GRM7, GULP1, HECW1, IL1RAPL2, ITPK1, KANK1, KIF13B, KIF21A, LDLRAD4, LRCH1, MAGI2, MAP7, MARCHF8, MARK1, MBP, MOSPD2, MTUS1, NCKAP5, NINJ2, NKAIN2, PARD3B, PCDH9, PDZD2, PHLPP1, PHYHIPL, PIK3CB, PKP4, PLP1, PPFIBP2, PPP1R16B, PPP2R2B, PRIMA1, PTPN3, PTPRF, QKI, RRBP1, SASH1, SEPTIN5, SEPTIN7, SH3KBP1, SH3PXD2A, SLAIN1, SLC44A5, SORCS2, ST18, SYNPO2, TCF12, TMEM132B, TPPP, TSPAN4, TSPAN9, UGT8, USP54, VMP1, WNK1, ZDHHC14, ZEB2, ZNF536
Column: 41421_2022_506_MOESM3_ESM.xlsx-Chicken_signature_genes-Unnamed_3
Caption: cell types in the human, macaque, and mouse amygdala, respectively (Fig. 1e–g; Supplementary Fig. **S2**)  Supplementary Table S2

Genes (96): ABLIM2, ADCY8, ADGRA1, ADGRB3, ADK, ANKRD44, ANKS1B, ARHGAP26, ARPP21, ASTN2, ATP2B1, ATP2B4, AXL, C3, CACNA1B, CACNA1G, CACNA2D1, CACNG3, CAMK2A, CAMK2N1, CAMKK1, CDH9, CHRM3, CHST8, CMSS1, CNKSR2, CNTN3, CNTN4, CPNE4, CRACD, CRHR2, CSMD1, DACH2, DGKI, DLGAP2, DNM1, EPHA3, EPHA5, EPHA7, ERC2, FAM13A, FGF12, GABBR2, GALNT17, GLIS1, GRIA4, GRIN1, GRM5, GUCY1A2, IGSF21, KALRN, KCNJ6, LINGO1, LMO1, LMO7, LRFN2, LRRTM4, MARCHF1, MEF2C, MYCBP2, NCALD, NELL1, NRN1, NWD2, OLFM1, OPCML, PCSK2, PHACTR2, PLCB1, PPFIA2, PTPRT, RARB, RBMS1, RERG, RGS6, RGS7, RIMBP2, RTN4R, RYR2, RYR3, SATB1, SLC17A6, SLIT3, SNCA, SORBS2, SORCS1, STXBP5L, TAFA1, TAGLN3, TANC2, TIAM1, TMEFF2, TSHZ2, WDR17, ZFPM2, ZNF423
Column: 41421_2022_506_MOESM3_ESM.xlsx-Chicken_signature_genes-Unnamed_4
Caption: cell types in the human, macaque, and mouse amygdala, respectively (Fig. 1e–g; Supplementary Fig. **S2**)  Supplementary Table S2

Genes (95): ADCY6, AFF3, ANO3, ANO4, ARHGAP12, ARHGAP6, ARHGEF9, BCL11A, BCL11B, BCLAF1, C4A, CACNA2D3, CALN1, CAMKK1, CELF2, CHRM4, CHSY3, CNKSR2, CNTNAP5, CPLX1, CRACD, DACH1, DAPK1, DGKB, DGKH, DGKZ, DPP6, EBF1, ENOX1, EPHA4, ESRRG, FAM135B, FOXP1, FSTL5, GABRA5, GABRB3, GABRG3, GAD2, GLIS1, GNAL, GRAMD1B, GRIA1, GRIN1, GRIN2A, GRM5, HS6ST1, HTR4, ITPKA, ITPR1, KCND3, KCNH5, KCNIP4, KCNK2, LRP1B, LRRC4C, LRRTM4, MCTP1, MID1, NECAB1, NELL2, NETO1, NGEF, NLGN1, NUP93, PCP4, PDE10A, PDE1A, PDE7A, PDE7B, PHACTR1, PLCB1, PPP3CA, PRKAR2B, PRKCB, RASGRF2, RASGRP1, RBFOX1, RIT2, ROBO1, RYR2, SAMD12, SHC3, SLC24A4, SNTG2, SPOCK1, ST8SIA6, STXBP5L, SV2C, SYT10, SYT14, TAC1, TENM4, TIAM1, TNIK, ZFHX3
Column: 41421_2022_506_MOESM3_ESM.xlsx-Chicken_signature_genes-Unnamed_5
Caption: cell types in the human, macaque, and mouse amygdala, respectively (Fig. 1e–g; Supplementary Fig. **S2**)  Supplementary Table S2

Genes (95): ABLIM2, ADCY8, ADGRL3, ADK, ANKRD44, ANKS1B, ARHGAP26, ARPP21, ASXL3, ATP2B1, ATP2B4, ATP8A1, ATP8A2, C5, CACNA1C, CACNA2D1, CACNG3, CAMKK1, CDK14, CELF2, CHN1, CHRM3, CHST8, CMSS1, CNKSR2, CNTN3, CRHR2, CSMD1, DACH2, DGKI, DLGAP2, DMD, DPYD, EPHA5, ERC2, FAM135B, FBXL2, FGF12, GABBR2, GLIS1, GRIA4, GRM1, GRM5, GUCY1A2, HPCAL1, IRAG2, KCNJ6, KCTD16, KHDRBS2, LINGO1, LMO1, LMO7, LRRTM4, MAPKBP1, MARCHF1, MYCBP2, NCALD, NDST4, NECTIN3, NEGR1, NELL1, NRN1, OLFM1, PCSK2, PLXNA4, PPFIA2, PPP3CA, PRICKLE1, PRICKLE2, RAPGEF2, RAPGEF4, RAPGEF5, RASAL1, RFTN1, RGS7, RIT2, RTN4R, RYR2, RYR3, SHANK2, SIPA1L1, SLC17A6, SLIT3, SNAP25, SORBS2, SPNS2, TAFA1, TANC2, THSD4, TIAM1, TLL1, TRPM3, TTC7A, USP22, WDR17
Column: 41421_2022_506_MOESM3_ESM.xlsx-Chicken_signature_genes-Unnamed_6
Caption: cell types in the human, macaque, and mouse amygdala, respectively (Fig. 1e–g; Supplementary Fig. **S2**)  Supplementary Table S2

Genes (89): ADARB2, ADCYAP1R1, AKAP9, ARNT2, BCL11A, C6, CACNA1C, CACNA2D3, CACNB2, CADM2, CADPS2, CASZ1, CCSER1, CDH11, CDH18, CDH8, CERS6, CNTN5, COL12A1, CTNNA2, DCLK1, DGKB, DIP2C, DOCK3, DOK6, DPP6, DSCAM, EEPD1, ENOX1, FAT3, FGF13, FGF14, FOXP2, FOXP4, FRMPD4, FSTL5, GAD1, GALNTL6, GRIA2, GRIK3, GRIP1, GRM4, GRM5, KALRN, KCNIP1, KIF26B, KIRREL3, LDB2, LHFPL3, LINGO2, LRFN2, LRRTM3, LSAMP, MAP7, MAPKAP1, MEIS2, MGAT4C, NAV2, NEBL, NHS, NRXN3, NSG2, PBX3, PDE1C, PLPPR4, PPFIA2, PPM1H, PRKCE, PTGR3, PTPN5, PTPRO, RAPGEF4, RASGEF1A, RBMS3, RIMS2, RUNX1T1, SHISA9, SNTG1, SPOCK3, ST6GALNAC5, STXBP6, SV2C, SYT1, SYT10, TENM4, TNIK, TSHZ1, UTRN, VSNL1
Column: 41421_2022_506_MOESM3_ESM.xlsx-Chicken_signature_genes-Unnamed_7
Caption: cell types in the human, macaque, and mouse amygdala, respectively (Fig. 1e–g; Supplementary Fig. **S2**)  Supplementary Table S2

Genes (89): ACTB, ACTG1, ACVRL1, AGRN, AIF1L, AKAP12, B2M, BSG, C7, CALD1, CALM1, CD34, CD74, CFD, CLEC3B, COL4A1, CSRP1, DIO2, EBF1, EEF1A1, EFEMP1, EPAS1, FAU, FLT1, FN1, FTH1, GAPDH, GPX1, GSN, H3-5, HBA1, HEXIM1, HSP90AA1, ID1, IGFBP7, JCAD, KANK3, LAMB2, MT-ATP6, MT-CO1, MT-CO2, MT-CO3, MT-CYB, MT-ND1, MT-ND3, MT-ND5, MT-ND6, MT4, MYH9, MYLK, NKD1, NRGN, PLTP, PNRC1, PODXL, PPIA, PTGDS, RAMP2, RARRES2, RASSF1, RGS5, RPL13, RPL19, RPL38, RPL4, RPLP0, RPLP1, RPS14, RPS15, RPS17, RPS19, RPS28, RPS29, RPS3A, RPS8, SHE, SLC2A1, SPARC, SPTBN1, ST6GAL1, TFPI2, TGFB1, TMSB4X, TNFSF10, TNS1, TUBA1A, UBB, VWF, YWHAG
Column: 41421_2022_506_MOESM3_ESM.xlsx-Chicken_signature_genes-Unnamed_8
Caption: cell types in the human, macaque, and mouse amygdala, respectively (Fig. 1e–g; Supplementary Fig. **S2**)  Supplementary Table S2

Genes (96): ADCY6, AFF3, ANO3, ARHGAP12, ARHGAP6, ARHGEF9, ATOSA, BCL11B, BCLAF1, CACNA1C, CACNA2D2, CACNA2D3, CALCRL, CALN1, CDH18, CELF2, CEP112, CHSY3, CNKSR2, CNTN5, CNTNAP5, CPLX1, CRACD, CRHR2, DAPK1, DGKZ, DOK6, DPP6, DRD2, ENOX1, EPHA4, FAM135B, FOXP1, FSTL5, GABRA5, GABRB3, GABRG3, GAD2, GNAL, GPR158, GRAMD1B, GRIN1, GRIN2A, GRM5, GUCY1A2, HTR4, ITPR1, KCND3, KCNH5, KCNIP4, KCNK2, LRRC4C, LRRTM4, MCTP1, MEIS2, MID1, NECAB1, NELL2, NETO1, NGEF, NLGN1, OLFM3, PDE10A, PDE7A, PDE7B, PHACTR1, PLCB1, PPP3CA, PTPRR, RASGRF2, RBFOX1, RELN, RERG, RIMS2, ROBO1, RUNX1T1, RYR2, SGCD, SHC3, SLC24A4, SPOCK1, SSBP2, STXBP5L, SV2C, SYNDIG1, SYT1, SYT10, SYT14, TAFA5, TENM3, TENM4, TIAM1, TNC, TNIK, ZFHX3, ZFHX4
Column: 41421_2022_506_MOESM3_ESM.xlsx-Chicken_signature_genes-Unnamed_9
Caption: cell types in the human, macaque, and mouse amygdala, respectively (Fig. 1e–g; Supplementary Fig. **S2**)  Supplementary Table S2

Genes (90): ADARB2, ADCY2, ADGRB1, AFF3, BCL11A, BRSK1, C9, CACNA1B, CACNA1C, CACNA2D3, CDH18, CLMN, CNTN5, CTNNA2, DCLK1, DGKB, DGKH, DIP2C, DOK6, DPP10, DPP6, DSCAM, ENOX1, FAT3, FGF13, FGF14, FOXP2, FRMPD4, FSTL5, GAD1, GRIA3, GRIK3, GRIP1, GRM4, GRM5, GRM8, ITGA8, KALRN, KCNB1, KCNB2, KCNIP1, KCNIP4, KCNMA1, KCNQ3, KIF26B, KIRREL3, LHFPL3, LINGO2, LRP1B, LRRTM3, MEIS2, METAP1D, NAV2, NOX3, NRXN3, NTNG1, PBX3, PDE1C, PPM1H, PRKCE, PTPRN2, PTPRT, RAPGEF4, RASGEF1A, RBFOX1, RELN, RIMS2, ROBO1, RUNX1T1, SIAH3, SLC35F1, SNTG1, SNTG2, SORCS3, SPHKAP, SPOCK3, ST6GAL2, SV2C, SYN3, SYNDIG1, SYT1, TAFA5, TCF7, TENM2, TNIK, TOX, TRPM3, TSHZ1, UTRN, VSNL1
Column: 41421_2022_506_MOESM3_ESM.xlsx-Chicken_signature_genes-Unnamed_10
Caption: cell types in the human, macaque, and mouse amygdala, respectively (Fig. 1e–g; Supplementary Fig. **S2**)  Supplementary Table S2

Genes (93): ABCA2, ACSS3, ADCY7, AGAP1, ALCAM, ANK3, ANKRD10, ARHGAP15, ARHGAP6, BICD2, C12orf57, CAMK1D, CDH19, CMIP, CREB5, CSF1R, CTNNA3, CYRIB, DAAM2, DDX5, DISC1, DLC1, DLG5, DOCK1, DOCK10, DOCK2, DOCK4, ELMO1, ENPP2, ERBB4, FMN1, FMNL2, FNBP1, GAB1, GRIK2, IL1RAPL2, INPP5D, ITGB2, ITPR2, KANK1, KIF13B, LCP1, LYN, MAGI2, MARCHF8, MARK1, MBP, MTSS1, MTUS1, MYO9B, NCKAP5, NINJ2, NKAIN2, PARD3B, PDZD2, PID1, PIK3CB, PIP4K2A, PKP4, PLP1, PPFIBP2, PPP1R16B, PPP2R2B, PRDM1, PREX1, PTPN3, PTPRC, QKI, RBPJ, RRBP1, RUNX1, SALL1, SASH1, SAT1, SEPTIN5, SH2D6, SH3KBP1, SIPA1L2, SLC38A2, SLC9A9, ST18, STAB1, TCF12, TPPP, TSPAN4, TSPAN9, UGT8, VAV3, VMP1, WDFY3, WNK1, ZEB2, ZFC3H1
Column: 41421_2022_506_MOESM3_ESM.xlsx-Chicken_signature_genes-Unnamed_11
Caption: cell types in the human, macaque, and mouse amygdala, respectively (Fig. 1e–g; Supplementary Fig. **S2**)  Supplementary Table S2

Genes (95): ABLIM2, ADCY8, ALDH3A2, ARPP21, ASXL3, ATP2B1, ATP2B4, ATP8A2, CACNA1E, CACNA1G, CACNA2D1, CACNG3, CAMK2A, CAMKK1, CDH9, CELF2, CELF5, CHN1, CHST8, CMSS1, CNTN3, CRHR2, DAAM1, DACH2, DGKI, DLGAP2, DLGAP4, DOK5, DPYD, DSCAML1, DYNC1I1, EPHA5, EXT1, GFRA2, GLIS1, GRIA4, GRIK4, GRIN1, GRIN2B, GRM1, HDAC4, HPCAL1, IRAG2, KCNJ6, KCNT1, KCTD16, KIAA1549L, KIF5C, KIRREL3, LINGO1, LMO1, LMO7, LRRTM4, MARCHF1, NBEA, NDST4, NECTIN3, NEGR1, NELL1, NEO1, NEURL1, NTRK3, NWD2, OLFM1, PCDHAC1, PCSK2, PDGFA, PDIA5, PLEKHA5, PPFIA2, PRDM8, PRICKLE1, PRICKLE2, PTPRK, RAPGEF2, RASGEF1A, RASL11B, REEP1, RFTN1, SFMBT2, SIDT1, SLC17A6, SLC24A4, SYP, TAFA1, TANC2, THSD4, TLL1, TMEM131L, TNR, UNC5C, UNC5D, USP22, WDR17, WSCD1
Column: 41421_2022_506_MOESM3_ESM.xlsx-Chicken_signature_genes-Unnamed_12
Caption: cell types in the human, macaque, and mouse amygdala, respectively (Fig. 1e–g; Supplementary Fig. **S2**)  Supplementary Table S2

Genes (91): ABCC4, AKT3, AMPH, ARPP21, BEGAIN, CACNA1B, CACNA1H, CADM1, CALCR, CDH18, CDH4, CDK6, CDKL2, CHRM3, CHST8, CLSTN2, CMSS1, CNKSR2, CNTN4, CPNE4, CPNE8, DACH2, DGKI, DOK5, DSCAM, DYNC1I1, EPHA3, EPHA7, ERC2, EXT1, FBXL2, GABBR2, GABRA1, GALNT17, GALNTL6, GDPD5, GRIA3, GRIN3A, IQSEC1, KCNJ6, KCNT2, KHDRBS2, KHDRBS3, KLHL1, LINGO1, LRIG3, LRP1B, MARCHF1, MEF2C, NCALD, NELL2, NEUROD6, NPAS2, NRN1, NTRK3, NWD2, OLFM1, PCSK2, PEX5L, PLEKHA5, PLXNA1, PLXNA2, PLXNA4, PRICKLE1, PRICKLE2, PTCHD4, PTPRN2, RFTN1, RTN4R, RYR3, SEMA3A, SFMBT2, SH3PXD2A, SHISAL1, SLC17A6, SLIT3, SORBS2, SPHKAP, SPON1, SYP, TAFA1, TCERG1L, TMEFF2, TMEM163, TRHDE, TRPM3, TTC7A, UNC5C, UNC5D, WNK2, ZFPM2
Column: 41421_2022_506_MOESM3_ESM.xlsx-Chicken_signature_genes-Unnamed_13
Caption: cell types in the human, macaque, and mouse amygdala, respectively (Fig. 1e–g; Supplementary Fig. **S2**)  Supplementary Table S2

Genes (94): ABCC4, ACVR2B, AFF3, ARPP21, AXL, BEGAIN, CACNA1B, CACNB4, CALCR, CAMK2D, CDH18, CDH6, CDH9, CDK6, CHRM3, CHST8, CLSTN2, CNKSR2, CNTN4, CPNE8, DACH1, DCBLD1, DGKI, DPP4, DSCAM, EPHA3, EPHA7, EXT1, FIGN, GABBR2, GALNT17, GALNT9, GDPD5, GPR158, GRIN3A, GRM7, GRM8, GRTP1, HTR2C, KCNJ6, KCNT2, KHDRBS2, KHDRBS3, KLHL4, LINGO1, LRIG3, LRRK1, MARCHF1, MSRA, NCALD, NELL2, NEUROD6, NKTR, NRN1, NSMF, NTNG1, NWD2, OPCML, OXR1, PCSK2, PEX5L, PLCB1, PLEKHA5, PRICKLE2, PTCHD4, PTPRD, PTPRN2, R3HDM1, RBMS1, RGS6, ROBO2, RORA, RORB, RTN4R, RYR3, SATB1, SFMBT2, SH3PXD2A, SLC17A6, SNAP25, SORBS2, SORCS1, SOX5, SPHKAP, STRBP, SUPT20H, TAFA1, TAFA2, TMEFF2, TMEM163, TRHDE, TTC7A, UNC5C, ZFPM2
Column: 41421_2022_506_MOESM3_ESM.xlsx-Chicken_signature_genes-Unnamed_14
Caption: cell types in the human, macaque, and mouse amygdala, respectively (Fig. 1e–g; Supplementary Fig. **S2**)  Supplementary Table S2

Genes (98): ACSBG1, ADCYAP1R1, ADGRB3, AGMO, AHCYL1, ALS2CL, AMOT, ANGPT1, ASPA, BEND4, BICD1, BMPR1B, CADM1, CARMIL1, CDK14, COBL, CTBP1, CTNNA2, DGKB, DPF3, EGF, ELOVL2, FARP1, FGD4, FGFR3, FGFRL1, FHOD3, FRMD3, GLI2, GLI3, GPC5, GPM6A, GPM6B, GRK5, GRM3, IGSF11, KCNG2, KCNQ5, LHFPL6, LIMS1, LRIG1, MAML2, MAP4K4, MRAS, MSI2, MT4, MYO3B, NCKAP5, NEBL, NFIA, NHSL1, NKAIN3, NKAIN4, NPAS3, NRCAM, NT5C2, NTM, NTRK2, PARD3, PLCB4, PLEKHG1, PLPP3, PLXNB3, PRDM16, PREX1, PREX2, PRKN, PSD2, QKI, RBMS3, RFX4, RGS6, RORA, RXFP1, SASH1, SDC2, SLC13A3, SLC15A2, SLC1A2, SLC1A3, SLC39A12, SLC4A4, SLC6A1, SLC6A11, SLC8A1, SNTB1, SORCS2, SOX5, SPIRE1, SPON1, TENM3, TFPI, TRPS1, UBE2E2, WTIP, ZCCHC24, ZMIZ1, ZNF521
Column: 41421_2022_506_MOESM3_ESM.xlsx-Chicken_signature_genes-Unnamed_15
Caption: cell types in the human, macaque, and mouse amygdala, respectively (Fig. 1e–g; Supplementary Fig. **S2**)  Supplementary Table S2

Genes (98): ADCY6, ADGRL3, AFF3, AK5, ARHGAP6, ARHGEF9, ARPP21, AUTS2, BCL11B, CACNA1C, CACNA2D2, CALN1, CDH18, CDH4, CELF2, CEP112, CHN1, CHSY3, CNTFR, CNTNAP5, CPLX1, CRHR2, DAPK1, DLK1, DOK6, DPP6, DRD2, ENOX1, EPHA4, FAM135B, FOXP1, FRMPD4, FSTL5, GABRA5, GABRB3, GABRG3, GAD2, GALNT14, GALNTL6, GNAL, GRAMD1B, GRIA1, GRIK3, GRIN2B, GUCY1A1, GUCY1A2, HTR4, ITPR1, KCND3, KCNH5, KCNIP4, KCNK2, LRP8, LRRC7, LRRTM4, LSAMP, MCTP1, MEIS2, MID1, NECAB1, NUP93, OLFM3, PCDHAC1, PDE10A, PDE7B, PHACTR1, PLAC8, PLCB1, PLPPR1, PPP1R9A, PPP3CA, PRKCB, PTPRG, RASGEF1A, RBFOX1, RELN, RUNX1T1, SEMA3A, SHC3, SPOCK3, SV2C, SYN3, SYNDIG1, SYT10, SYT14, TAFA5, TCF20, TENM3, TENM4, TMEM117, TMEM272, TNIK, UNC5D, VSNL1, ZBED1, ZFHX3, ZFHX4, ZNF804A
Column: 41421_2022_506_MOESM3_ESM.xlsx-Chicken_signature_genes-Unnamed_16
Caption: cell types in the human, macaque, and mouse amygdala, respectively (Fig. 1e–g; Supplementary Fig. **S2**)  Supplementary Table S2

Genes (96): ACVR2B, ADGRA1, ANKRD44, ARHGAP26, ARPP21, ASAP1, ASTN2, ATP2B1, AXL, BRINP1, C8orf34, CACNA1B, CD47, CDH18, CDH9, CDK6, CHST8, CIT, CMSS1, CNKSR2, CRHR2, CSMD1, DLGAP2, DLGAP4, DNM1, DSCAM, EML5, EPHA3, EPHA5, ERC2, EXT1, FBXL2, GABBR2, GALNT17, GAS2, GDPD5, GFRA2, GLIS1, GPR158, GRIA2, GRIA3, GRIA4, GRIN2A, GRM8, IGSF9B, KALRN, KCNJ6, KCNMA1, KCNQ3, KCNT2, KHDRBS2, KIAA1549L, KIF5C, KLHL2, KLHL4, LINGO1, LMO7, LRRK1, MARCHF1, NCALD, NELL2, NRN1, NWD2, OLFM1, OPCML, PCDH15, PCSK2, PDE1A, PDE4D, PITPNM3, PLCB1, PRICKLE1, PRKCB, PTPRS, RAPGEF5, RARB, RGS7, RIMBP2, RTN4R, RYR3, SATB1, SATB2, SCN8A, SIPA1L1, SLC17A6, SLIT3, SNAP25, SOX5, SPNS2, TANC2, TENM1, TMEFF2, TRHDE, TTC7A, VSNL1, ZFPM2
Column: 41421_2022_506_MOESM3_ESM.xlsx-Chicken_signature_genes-Unnamed_17
Caption: cell types in the human, macaque, and mouse amygdala, respectively (Fig. 1e–g; Supplementary Fig. **S2**)  Supplementary Table S2

Genes (95): ADGRL2, ADNP, AFDN, AFF2, AKAP9, AKT3, ANK3, ANKRD10, ARPP21, ARVCF, ASXL3, AUTS2, BRSK1, CACNA1H, CCSER1, CDH13, CDH2, CELF2, CEP170, CNTN5, DAB1, DACH2, DCLK1, DPYSL3, DTNA, EDIL3, EFNB1, EHBP1, ENOX1, EPHA3, EPHA5, EZH2, FAT3, FBXL2, FIGN, FNBP1L, FUS, GAP43, GPC3, GRIA1, GRIK1, HMCN1, JAG2, KCNH7, LINGO1, LINGO2, LMO3, MAP1B, MARCHF1, MCF2L2, MEIS2, MEX3A, MEX3B, MSRA, MYT1L, NAV2, NBEA, NEO1, NEXMIF, NKAIN3, NLGN4Y, NPAS3, NR2F2, NRXN1, NTM, PBX3, PCDHAC1, PLEKHA5, PLXNA1, PRDM8, PTN, PTPRD, PTPRF, PTPRK, PTPRN2, PTPRO, RBFOX1, RET, SEMA5A, SHISA9, SIPA1L2, SORBS2, SORCS3, SOX4, SPNS2, ST8SIA2, TAFA1, TENM3, TFAP2D, TLL1, TMTC2, TNC, TNR, VCAN, ZEB2
Column: 41421_2022_506_MOESM3_ESM.xlsx-Chicken_signature_genes-Unnamed_18
Caption: cell types in the human, macaque, and mouse amygdala, respectively (Fig. 1e–g; Supplementary Fig. **S2**)  Supplementary Table S2

Genes (94): ACSS3, ANK3, ARHGEF28, BBS9, BCL2, BICD1, BMPR1B, CDH19, COBL, CREB5, CTBP1, CTNNA3, DAAM2, DISC1, DLC1, DOCK1, EGF, ELMO1, ENPP2, ERBB4, FGFR2, FGFR3, FGFRL1, FMN1, FNBP1, FRMD3, GAB1, GLI3, GPC5, GPM6B, GRIK2, GRM3, GULP1, IL1RAPL2, ITPK1, KCNG2, LHFPL6, LPAR1, LRIG1, MAGI2, MAML2, MBP, MCC, MSI2, NCKAP5, NFIA, NHSL1, NINJ2, NKAIN2, NPAS3, NRCAM, NTM, PARD3B, PCDH9, PDZD2, PHLPP1, PHYHIPL, PKP4, PLEKHG1, PLP1, PPFIBP2, PRDM16, PREX2, PRKN, PTPN3, QKI, RFX4, RGS6, RORA, RRBP1, SASH1, SEPTIN5, SEPTIN7, SLC15A2, SLC1A2, SLC1A3, SLC4A4, SLC6A11, SNTB1, SORCS2, ST18, ST6GALNAC3, TCF7L2, TFPI, TPPP, TRPS1, TSPAN4, TSPAN9, UGT8, USP6NL, WNK1, ZCCHC24, ZMIZ1, ZNF536
Column: 41421_2022_506_MOESM3_ESM.xlsx-Chicken_signature_genes-Unnamed_19
Caption: cell types in the human, macaque, and mouse amygdala, respectively (Fig. 1e–g; Supplementary Fig. **S2**)  Supplementary Table S2

Genes (90): ABTB3, ANO4, ARHGAP39, CACNG2, CALN1, CDK8, CHL1, CSMD1, DPP10, EDIL3, EML4, EML5, EPHA3, EPHA7, ERBB4, ETV1, FGF12, FGF13, GABBR2, GABRA1, GAD1, GAD2, GALNT14, GALNT7, GALNTL6, GDPD5, GLT1D1, GRIA1, GRIA3, GRIA4, GRIP1, GRIP2, IL1RAPL2, INPP4B, KCNC1, KCNC2, KCNQ3, KCTD8, KIAA1217, LGI2, LUZP2, MADD, MAF, METAP1D, MICAL2, MPPED1, MPPED2, MTSS1, NDST3, NELL2, NHS, NRXN3, NXPH1, OSBPL3, OXR1, PAM, PDE3A, PDE4D, PDGFD, PHF14, PLCD4, PLD5, PLEKHA7, PPARGC1A, PPM1H, PPP4R4, PTCHD4, PTPRM, PTPRT, RAB3C, RAB3GAP2, REPS2, RIMS2, RYR2, SLC28A3, SLC2A13, SLC35F4, SNAP91, SOX6, SPHKAP, SRPX, TENM1, TMEM132C, UNC5C, VSTM2A, VWC2, XKR4, ZEB2, ZNF385B, ZNF536
Column: 41421_2022_506_MOESM3_ESM.xlsx-Chicken_signature_genes-Unnamed_20
Caption: cell types in the human, macaque, and mouse amygdala, respectively (Fig. 1e–g; Supplementary Fig. **S2**)  Supplementary Table S2

Genes (91): ADCY2, ADCYAP1R1, ATRNL1, BCL11A, BRINP3, CACNA1B, CACNG2, CALB2, CCSER1, CDH13, CERS6, CNTNAP2, DMD, EFNB1, ERBB4, FAM107B, FRMPD4, GABBR2, GAD1, GALNT9, GRIA1, GRIA3, GRIP1, HDAC4, HMCN1, IQSEC1, KAZN, KCNC2, KCNIP1, KCNQ3, KIAA1217, LSAMP, LUZP2, MAF, MAGI1, MAN1A1, METAP1D, MICAL2, MPP7, MPPED1, MTSS1, NAV2, NDST3, NELL1, NKAIN3, NOS1, NRXN3, NTRK2, PAM, PCSK5, PDE3A, PDE4D, PDZRN3, PDZRN4, PPP4R4, PTCHD4, PTPRD, PTPRM, PTPRT, RAB3C, RALYL, RBMS3, REPS2, RGS7, ROBO1, RPS6KA2, SESN3, SETBP1, SHANK2, SLC24A2, SLC2A13, SLC9A9, SMOC2, SOX6, SST, ST6GALNAC5, SYP, TCF12, TMCC3, TMEM108, TMEM132B, TMEM132C, TMTC4, TOX2, TRHDE, UNC5C, VSTM2A, VWC2, XKR4, ZNF536, ZNF804B
Column: 41421_2022_506_MOESM3_ESM.xlsx-Chicken_signature_genes-Unnamed_21
Caption: cell types in the human, macaque, and mouse amygdala, respectively (Fig. 1e–g; Supplementary Fig. **S2**)  Supplementary Table S2

Genes (93): ACVR2B, AFF3, ARPP21, ATP2B1, BCL11A, BRINP1, C8orf34, CA2, CACNA1B, CACNA1G, CADPS2, CDK6, CHL1, CHRM5, CIT, CNKSR2, CSMD1, DISP1, DLGAP4, DOK5, EML6, EPHA5, ERC2, FBXL2, FGF12, GABBR2, GALNT9, GAP43, GDPD5, GFRA2, GPR158, GRIN2A, GRK3, HDAC4, IQSEC1, JPH1, KALRN, KCNJ6, KCNQ3, KCNT1, KCNT2, KHDRBS2, KHDRBS3, LDB2, LINGO1, LSAMP, MADD, MARCHF1, MDGA2, MEGF11, MMP16, MPPED1, MYCBP2, NEO1, NEURL1, NEUROD6, NPAS2, NRG1, NSMF, OPCML, PCDH15, PCSK2, PDE1A, PLXNA2, PRICKLE1, PRICKLE2, PRR5, PTPN5, PTPRN2, PTPRS, RARB, RGS7, RSPO3, RUNX2, RYR3, SATB2, SLC17A6, SLC4A10, SLC8A1, SLIT3, SNAP25, SOX5, SRCIN1, SSBP3, ST6GALNAC5, SYBU, TBL1XR1, TENM1, TOX3, UCHL1, UNC80, VSNL1, WNK2
Column: 41421_2022_506_MOESM3_ESM.xlsx-Chicken_signature_genes-Unnamed_22
Caption: cell types in the human, macaque, and mouse amygdala, respectively (Fig. 1e–g; Supplementary Fig. **S2**)  Supplementary Table S2

Genes (91): ACTA2, ACTB, ACTG1, AIF1L, APOA1, ATP5F1B, B2M, BSG, CALD1, CALM1, CALM2, CAMK2N1, CD74, CHGB, CLEC3B, COL1A1, COL4A1, COX6A1, CSRP1, CST3, DES, DSTN, EBF1, EEF1A1, FAU, FTH1, GAPDH, H3-5, HSP90AA1, HSPB1, IGFBP7, LAMB2, MFGE8, MT-ATP6, MT-CO1, MT-CO2, MT-CO3, MT-CYB, MT-ND1, MT-ND2, MT-ND3, MT-ND4, MT-ND5, MT-ND6, MT4, MYH11, MYL9, MYLK, NDUFB2, NRGN, PPIA, PTGDS, RACK1, RGS5, RPL13, RPL15, RPL19, RPL21, RPL23, RPL32, RPL35A, RPL37A, RPL4, RPLP0, RPLP1, RPS10, RPS11, RPS14, RPS15, RPS17, RPS19, RPS2, RPS23, RPS27A, RPS28, RPS29, RPS3A, RPS8, SPARC, TAGLN, THY1, TIMP2, TMSB4X, TNS1, TPM1, TPM2, TPT1, TUBA1A, TUBA1B, UBB, YWHAG
Column: 41421_2022_506_MOESM3_ESM.xlsx-Chicken_signature_genes-Unnamed_23
Caption: cell types in the human, macaque, and mouse amygdala, respectively (Fig. 1e–g; Supplementary Fig. **S2**)  Supplementary Table S2

Paper: PMC9929086 (part 4 of 11)
